Paper: PMC12767118
Gene lists read by software from the paper's tables and supplementary files (Rummagene). Names were converted to human gene symbols, whatever the organism studied; row order is not kept.

Column: ADVS-13-e14077-s001.docx-2-Gene_Human
Genes (8): ACSL4, AR, CXXC5, ID1, KLK3, PFN2, TET2, ZDHHC2

Column: ADVS-13-e14077-s001.docx-6-Gene_Symbol
Genes (6): ACSF2, ACSL4, CHAC1, FADS2, FTH1, GPX4

Column: ADVS-13-e14077-s001.docx-7-Gene_Symbol
Genes (17): ABCC1, ACACA, ACO1, ACSF2, CARS1, CD44, CISD1, FANCD2, FDFT1, GCLC, GSS, KEAP1, NCOA4, PHKG2, RPL8, STEAP3, TFRC
